Source: Rummagene, which extracts columns of genes from supplementary tables. Genes are given as human symbols even where the study used another organism, and not in the table's order.

Genes (7): FUT4 PTPRC CD4 SELL FCGR3B CD8A CD14
Column: 41467_2026_78219_MOESM1_ESM.pdf-1-Targeting

Paper: PMC13736962
